Paper: PMC13664733
Source: Rummagene, which extracts columns of genes from supplementary tables. Genes are given as human symbols even where the study used another organism, and not in the table's order.

Column: v1.xml-Table_2-Gene
Genes (22): CD69 CD84 CLEC2D CNTN5 ENOX1 EPHB1 EYA4 GALNT18 IL6R LRRC55 MAP2K6 MAP3K7 MAPK14 MAPKAPK2 NUBPL PLA2G4A PTPRC RPS6KA4 RPS6KA5 SLC9A7 SLCO1C1 TNFRSF1B
